Paper: PMC7518203
Gene lists read by software from the paper's tables and supplementary files (Rummagene). Names were converted to human gene symbols, whatever the organism studied; row order is not kept.

Column: mmc4.xlsx-Feuil1-Unnamed_1
Caption: database (Guirimand et al., 2015) using the deregulated partners of PPARγ that we identified (**Table S5**)  Table S5. Human and SARS Virus Interactome Connections in VirusHostNet Database, Related to Figure 8https://doi.org/10.17632/3xnypzvcf7.1#file-71c195a0-6834-4a0a-8719-826bae172b31
Genes (42): ACE2 ARL4D ATF5 BAG6 BAP1 BCL2 BTF3 BZW2 CAMLG CAV1 CHEK2 DCTN2 DDAH2 DEDD2 EIF3F FAHD1 H2AC25 IKBKB ISLR LAS1L MARK2 MARK3 MCL1 MKRN2 MKRN3 NCOA5 NMB NOMO3 NPHP3 PFDN5 POLR2B PPIA PPIG PPIH RCAN3 RSRP1 RYBP SGTA SMOC1 TBCB TERF1 XPA

Column: mmc4.xlsx-Feuil1-Unnamed_2
Genes (74): ABHD17A ACE2 ADISSP ALB ARL4D ATF5 ATP6V1G1 BAG6 BAP1 BCL2 BRF1 BTF3 BZW2 CAMLG CAV1 CHEK2 DCTN2 DDAH2 DEDD2 EIF3F EIF4B ENO1 FAHD1 FKBP1A HNRNPA1 HOXC6 IKBKB ISLR KPNA2 LAS1L LCP1 MACROH2A2 MARK2 MARK3 MCL1 MKRN2 MKRN3 N4BP2L2 NAE1 NCOA5 NDUFA10 NMB NOMO3 NPHP3 OCIAD2 PFDN5 PLEKHO1 POLR2B PPIA PPIG PPIH PSMA2 PTGS2 RCAN3 RNF128 RPS17 RPS20 RSRP1 RYBP SERPING1 SGTA SLC46A3 SMOC1 SNAP47 SUMO1 TBCB TERF1 TPSAB1 TPSB2 UBE2I VKORC1 XPA YWHAE ZNF410

Column: mmc3.xlsx-ST4-Unnamed_4
Caption: genomic program with a landscape of both distal and proximal promoters (Figure 8B and **Table S4**)  Table S4. PPARγ integrative repressed program in COVID-19 lung transcriptome, Related to Figure 8https://doi.org/10.17632/3xnypzvcf7.1#file-03b71cec-f317-439c-9176-170edd6ac7e0
Genes (190): ACP2 ADAMTS2 ADAP1 ADCY6 ADRA2B ANK3 ANKDD1A ANKRD54 ARHGEF10L ARMC7 ASB2 ATG4B B3GNT8 B4GALT2 BAALC BAHCC1 BAP1 BBS4 C2orf42 C3orf62 CAPRIN2 CCDC107 CCDC137 CCDC9 CCNJL CD82 CEP85 CHST7 CKS1B CLIC3 COG1 COL16A1 CPAMD8 CTCF CYB561D1 DCHS1 DENND6B DEXI DGKE DNAJC17 DUS4L ECSIT EDC3 ENTREP3 ESRP2 EXOSC7 FAAH FAM13A FAM184A FANCE FBXW5 GABRE GAK GALK2 GMPPA GPN2 GRAMD1C GRHL1 GUCD1 HARS2 HINFP HOMER2 HS3ST1 IKBKG ING5 INIP ITGA10 ITLN2 KAT5 KATNB1 KLHL3 L3MBTL3 LAGE3 LAT LDLRAP1 LENG1 LETM1 MADD MAPK7 MDC1 ME3 MICALL2 MLH3 MLXIP MYZAP NAB2 NCDN NDST1 NEK4 NELFA NELFE NFRKB NIF3L1 NSUN4 ORC2 OSBPL5 OVGP1 OXR1 PACSIN3 PDIK1L PHACTR3 PHLDB3 PIEZO1 PIGM PIGO PJA1 PKDCC PLA2G15 PLEKHG5 POC5 POLD1 POPDC2 PPIL3 PPP1R13B PPP1R3E PPP6R2 PSTPIP1 PTPDC1 PTRH1 PWWP2A PYCR2 PYGO2 RAD9A RAPGEF1 RDH13 RFT1 RGS12 RIPK3 RXRB S100A13 SEMA3F SKIC2 SLC16A5 SLC16A6 SLC19A1 SLC25A34 SLC25A4 SLC25A44 SLC26A6 SLC29A3 SLC35B2 SLC37A2 SLC4A1AP SLC6A8 SLC9A1 SLX9 SMIM3 SMTN SNAPC2 SNX25 SOWAHC SPATA2L SPOCD1 SPSB2 SRSF10 SSTR2 STARD10 STON2 TBC1D17 TBP TCF25 TEF TMEM186 TNFRSF25 TRAK1 TRMT61A TTC39A TTI2 TYW2 UAP1L1 ULK3 VSIG2 WDR53 WDR91 WHR1 XAB2 XRCC3 ZBTB24 ZC3H10 ZNF333 ZNF341 ZNF407 ZNF430 ZNF496 ZNF526 ZNF576 ZNF653 ZNF687 ZNF764 ZSWIM3
